Paper: PMC10734198
Source: Rummagene, which extracts columns of genes from supplementary tables. Genes are given as human symbols even where the study used another organism, and not in the table's order.

Column: 12916_2023_3231_MOESM1_ESM.docx-3-Gene
Caption: A total of 37 AOSD patients (27 active and **1**)  Additional file 1: Additional Figure S1. Comparisons of clinical manifestations between patients with low IM proportions and high IM proportions. Additional Figure S2. Associations between DNA sensor expression and IM signature of monocytes in patients with AOSD and HCs. Additional Figure S3. mRNA levels of DNA sensors in THP-1 cells stimulated with NETs. Additional Table S1. Demographic and clinical characteristics of individuals with AOSD in FACS analysis. Additional Table S2. Clinical characteristics of individuals with AOSD-MAS in FACS analysis. Additional Table S3. Demographic and clinical characteristics of individuals with AOSD in ELISA analysis. Additional Table S4. Primers used in this study. Additional Table S5. Comparison of plasma CCL8 and CXCL10 levels according to disease manifestations in patients with adult-onset Still’s disease
Genes (12): AIM2, DHX36, GAPDH, CGAS, IFI16, DHX9, DDX41, TLR9, PQBP1, MRE11, ZBP1, DDX60
